Gene lists read by software from the paper's tables and supplementary files (Rummagene). Names were converted to human gene symbols, whatever the organism studied; row order is not kept.

Genes (5): IDH1, EGFR, BRAF, NRAS, KRAS
Column: v1.xml-Table_7-Unnamed_0

Paper: PMC10189890
